Gene lists read by software from the paper's tables and supplementary files (Rummagene). Names were converted to human gene symbols, whatever the organism studied; row order is not kept.

Genes (16): C1QA, C1QB, C1QC, C3AR1, CCL18, CD163, CD209, CD300LF, CLEC5A, FCGR1A, LILRB5, MS4A4A, MS4A4E, MS4A6A, SIGLEC1, VSIG4
Column: HEM3-9-e70241-s001.docx-3-Gene; HEM3-9-e70241-s001.docx-3-Ensembl

Genes (6): CD163, CD200R1, CD209, CD36, MRC1, MSR1
Column: HEM3-9-e70241-s001.docx-15-Uncorrected_Fisher_s_LSD

Paper: PMC12558440
